Paper: PMC2770078
Source: Rummagene, which extracts columns of genes from supplementary tables. Genes are given as human symbols even where the study used another organism, and not in the table's order.

Column: 1471-2407-9-378.nxml--Gene
Caption: expression in LMP and invasive tumors when compared to normal or benign tissues (Table **6**)  Expression profiling data of WNT family membersGene NameWNT1WNT2WNT2BWNT3WNT3AWNT4WNT5AWNT5BWNT6WNT7AWNT8AWNT8BWNT9AWNT9BWNT10AWNT10BWNT11WNT16
Genes (16): BCCIP, CHRNA9, DIRAS2, GPR108, HNRNPA1, IFI35, LPAR2, OMD, OR10C1, SFTPA2, SLC28A2, SLC6A9, SLIT3, TPPP3, WNT2, ZNF222

Column: 1471-2407-9-378.nxml--Unnamed_1
Genes (18): WNT1, WNT10A, WNT10B, WNT11, WNT16, WNT2, WNT2B, WNT3, WNT3A, WNT4, WNT5A, WNT5B, WNT6, WNT7A, WNT8A, WNT8B, WNT9A, WNT9B
